Paper: PMC8270409
Source: Rummagene, which extracts columns of genes from supplementary tables. Genes are given as human symbols even where the study used another organism, and not in the table's order.

Column: pone.0253116.s001.docx-0-ID
Caption: on 186 national governments’ responses across a range of NPIs (see S1 Table in **S1 File**)  (DOCX)  Click here for additional data file
Genes (7): C5, C3, RLN2, C6, C2, C7, C4A
